Paper: PMC6327034
Source: Rummagene, which extracts columns of genes from supplementary tables. Genes are given as human symbols even where the study used another organism, and not in the table's order.

Column: 41467_2018_7859_MOESM3_ESM.xlsx-All_genes_q_0_05-ENSEMBL_GENE
Caption: gene expression, cuffdiff2 algorithm was used. Based on an uncorrected p-value cutoff of 0.05, **1**  Supplementary Data 1
Genes (423): AAMP AARS2 ABCA7 ABCG1 ABLIM3 ABTB2 ACAA1 ACTN4 ADGRG1 ADPRS AGTRAP AIP AKR1C1 AKT1S1 ALDOA AP5S1 APRT ARF1 ARHGEF16 ASPM ATG101 ATN1 ATP5MC2 ATP6AP1 ATP6V0B ATP6V0D1 AURKAIP1 AXIN1 B4GALT2 BAX BCAM BCAR1 BCAT2 BCKDK BET1L BIN1 BLVRB BOK BOP1 BSG C11orf68 CAPG CAVIN1 CCDC22 CD151 CD55 CD81 CDA CDK2AP2 CDKN1A CDT1 CENPB CENPX CFL1 CHAC1 CHID1 CHMP2A CIAO2B CIB1 CIC CLASRP CLDN4 CLIC1 CLPTM1 CNN2 COMMD4 CORO1B COTL1 COX4I1 COX6B1 CPT1C CRIP1 CTDSP1 CTSD CTU1 CUEDC2 CYB5R3 CYBA CYC1 CYP1A1 DAPK3 DCXR DEDD2 DHRS9 DHX34 DNPH1 DPP7 DRAP1 DUS1L DUSP5 DYNLRB1 E2F1 EBP EEF1A2 EEF1D EEF1G EFNB1 EIF3I EIF3K EIF4EBP1 EIF6 ELOF1 EMD EML2 ENTPD2 EXD3 FADS3 FAM50A FARSA FASTK FBL FGF19 FGFRL1 FHL3 FIS1 FKBP2 FLNA FOSL1 FPGS FRMD8 FTH1 FTL FURIN FXYD3 FXYD5 G6PC3 G6PD GALE GAPDH GDF15 GDI1 GET3 GNB2 GOLT1A GPI GPRC5C GPS1 GPX3 GPX4 GRIN2D GRINA GRN GSK3A GSTP1 H2BC12 HDAC5 HGH1 HLA-A HMGA1 HMOX1 HPCAL1 HPGD HRAS HSD17B10 HYOU1 ICAM2 IER3 IFI27 IFITM3 IGFBP6 IL32 IMPDH1 INTS11 IRF7 ISG15 ISOC2 ITPK1 ITPR3 JUP KLF16 KLHL17 KLK10 KLK6 KRT17 KRT18 KRT19 KRT7 L3MBTL2 LAMB3 LENG8 LGALS1 LGALS3BP LIF LIMS2 LMAN2 LMNA LSM10 LY6E LYPLA2 MAF1 MAFF MAP1S MCM7 MCRIP1 MDH2 MDK MEF2D METTL26 MGAM2 MISP MMP15 MOB2 MPND MPV17L2 MRPL12 MRPL14 MRPL38 MRPL41 MRPS18A MRPS34 MSRB1 MTCH1 MVD MYBL2 MYDGF MYL6 NAXE NCLN NDRG4 NDUFA11 NDUFB11 NDUFV1 NECTIN4 NEU1 NHERF2 NHSL3 NOC2L NOP10 NPM3 NRGN NTSR1 OAZ1 ONECUT2 PADI1 PADI2 PAFAH1B3 PAQR4 PEMT PFN1 PGAP6 PIAS4 PICK1 PIGQ PLAAT4 PLAUR PLCB3 PNPLA6 POLR2E PPDPF PPIF PPP1CA PPP1R14B PPP1R15A PPP2R1A PPP4C PQBP1 PRADC1 PRDX5 PREB PRKCSH PRMT1 PRMT2IP PRSS8 PSAP PSMB3 PSMB6 PSMC4 PSMG3 PTGES2 PTPRH PUF60 RAB1B RAB25 RAB5C RABAC1 RACK1 RBM42 RHBDF1 RHOC RHOG RING1 RNF144B RNF181 RPL10 RPL13 RPL18 RPL19 RPL28 RPL3 RPL35 RPL36 RPL37A RPL7A RPL8 RPLP0 RPLP1 RPLP2 RPS11 RPS15 RPS16 RPS19 RPS26 RPS5 RPS6KA4 RPS8 RPS9 RRAS RRP9 S100A16 S100A2 S100A4 S100A6 S100P SACK1G SAMD1 SCAMP3 SCARB1 SDF4 SECTM1 SERINC2 SERPINA1 SERTAD1 SESN2 SESN3 SF3B5 SFN SH3BGRL3 SHISA4 SIGIRR SLC10A3 SLC16A5 SLC17A4 SLC17A9 SLC25A1 SLC25A39 SLC25A6 SLC29A2 SLC2A1 SLC2A6 SLC35B2 SLC35C1 SLC39A7 SLC3A2 SLC40A1 SLC52A2 SLC6A8 SLC6A9 SLC7A5 SLITRK6 SMIM22 SNRPB SNRPD2 SORBS2 SPINT1 SPINT2 SQSTM1 SRXN1 SSNA1 SSR4 ST14 ST3GAL4 STARD10 SULT2B1 SUV39H1 SYNGR2 TAGLN2 TBC1D10A TEAD3 TESC TGM2 THEM6 TIMM10 TINAGL1 TK1 TKT TMBIM1 TMEM101 TMEM147 TMEM214 TMEM222 TMEM259 TMEM54 TMEM92 TMSB10 TNFRSF12A TNFRSF14 TNIP1 TONSL TOR4A TPI1 TREML2 TRIB3 TRIM28 TRMT112 TRMT61A TSC22D4 TSKU TSNARE1 TTLL12 TUBB4B TWF2 TXN2 U2AF2 UAP1L1 UBA1 UBA52 UBB UBC UBL4A UPK3B UQCR10 VAMP5 VPS18 VPS28 WDR4 WDR81 WDTC1 WFDC2 WNT10A YDJC ZFAND2B ZNF324 ZNF777

Column: 41467_2018_7859_MOESM3_ESM.xlsx-All_genes_q_0_05-GENE_SYMBOL
Caption: gene expression, cuffdiff2 algorithm was used. Based on an uncorrected p-value cutoff of 0.05, **1**  Supplementary Data 1
Genes (423): AAMP AARS2 ABCA7 ABCG1 ABLIM3 ABTB2 ACAA1 ACTN4 ADGRG1 ADPRS AGTRAP AIP AKR1C1 AKT1S1 ALDOA AP5S1 APRT ARF1 ARHGEF16 ASPM ATG101 ATN1 ATP5MC2 ATP6AP1 ATP6V0B ATP6V0D1 AURKAIP1 AXIN1 B4GALT2 BAX BCAM BCAR1 BCAT2 BCKDK BET1L BIN1 BLVRB BOK BOP1 BSG C11orf68 CAPG CAVIN1 CCDC22 CD151 CD55 CD81 CDA CDK2AP2 CDKN1A CDT1 CENPB CFL1 CHAC1 CHID1 CHMP2A CIAO2B CIB1 CIC CLASRP CLDN4 CLIC1 CLPTM1 CNN2 COMMD4 CORO1B COTL1 COX4I1 COX6B1 CPT1C CRIP1 CTDSP1 CTSD CTU1 CUEDC2 CYB5R3 CYBA CYC1 CYP1A1 DAPK3 DCXR DEDD2 DHRS9 DHX34 DNPH1 DPP7 DRAP1 DUS1L DUSP5 DYNLRB1 E2F1 EBP EEF1A2 EEF1D EEF1G EFNB1 EIF3I EIF3K EIF4EBP1 EIF6 ELOF1 EMD EML2 ENTPD2 EXD3 FADS3 FAM50A FARSA FASTK FBL FGF19 FGFRL1 FHL3 FIS1 FKBP2 FLNA FOSL1 FPGS FRMD8 FTH1 FTL FURIN FXYD3 FXYD5 G6PC3 G6PD GALE GAPDH GDF15 GDI1 GET3 GNB2 GOLT1A GPI GPRC5C GPS1 GPX3 GPX4 GRIN2D GRINA GRN GSK3A GSTP1 H2BC12 HDAC5 HFE HGH1 HLA-A HMGA1 HMOX1 HPCAL1 HPGD HRAS HSD17B10 HYOU1 ICAM2 IER3 IFI27 IFITM3 IGFBP6 IL32 IMPDH1 INTS11 IRF7 ISG15 ISOC2 ITPK1 ITPR3 JUP KLF16 KLHL17 KLK10 KLK6 KRT17 KRT18 KRT19 KRT7 L3MBTL2 LAMB3 LENG8 LGALS1 LGALS3BP LIF LIMS2 LMAN2 LMNA LSM10 LY6E LYPLA2 MAF1 MAFF MAP1S MCM7 MCRIP1 MDH2 MDK MEF2D METTL26 MGAM2 MISP MMP15 MOB2 MPND MPV17L2 MRPL12 MRPL14 MRPL38 MRPL41 MRPS18A MRPS34 MSRB1 MTCH1 MVD MYBL2 MYDGF MYL6 NAXE NCLN NDRG4 NDUFA11 NDUFB11 NDUFV1 NECTIN4 NEU1 NHERF2 NHSL3 NOC2L NOP10 NPM3 NRGN NTSR1 OAZ1 ONECUT2 PADI1 PADI2 PAFAH1B3 PAQR4 PEMT PFN1 PGAP6 PIAS4 PICK1 PIGQ PLAAT4 PLAUR PLCB3 PNPLA6 POLR2E PPDPF PPIF PPP1CA PPP1R14B PPP1R15A PPP2R1A PPP4C PQBP1 PRADC1 PRDX5 PREB PRKCSH PRMT1 PRMT2IP PRSS8 PSAP PSMB3 PSMB6 PSMC4 PSMG3 PTGES2 PTPRH PUF60 RAB1B RAB25 RAB5C RABAC1 RACK1 RBM42 RHBDF1 RHOC RHOG RING1 RNF144B RNF181 RPL10 RPL13 RPL18 RPL19 RPL28 RPL3 RPL35 RPL36 RPL37A RPL7A RPL8 RPLP0 RPLP1 RPLP2 RPS11 RPS15 RPS16 RPS19 RPS26 RPS5 RPS6KA4 RPS8 RPS9 RRAS RRP9 S100A16 S100A2 S100A4 S100A6 S100P SACK1G SAMD1 SCAMP3 SCARB1 SDF4 SECTM1 SERINC2 SERPINA1 SERTAD1 SESN2 SESN3 SF3B5 SFN SH3BGRL3 SHISA4 SIGIRR SLC10A3 SLC16A5 SLC17A4 SLC17A9 SLC25A1 SLC25A39 SLC25A6 SLC29A2 SLC2A1 SLC2A6 SLC35B2 SLC35C1 SLC39A7 SLC3A2 SLC40A1 SLC52A2 SLC6A8 SLC6A9 SLC7A5 SLITRK6 SMIM22 SNRPB SNRPD2 SORBS2 SPINT1 SPINT2 SQSTM1 SRXN1 SSNA1 SSR4 ST14 ST3GAL4 STARD10 SULT2B1 SUV39H1 SYNGR2 TAGLN2 TBC1D10A TEAD3 TESC TGM2 THEM6 TIMM10 TINAGL1 TK1 TKT TMBIM1 TMEM101 TMEM147 TMEM214 TMEM222 TMEM259 TMEM54 TMEM92 TMSB10 TNFRSF12A TNFRSF14 TNIP1 TONSL TOR4A TPI1 TREML2 TRIB3 TRIM28 TRMT112 TRMT61A TSC22D4 TSKU TSNARE1 TTLL12 TUBB4B TWF2 TXN2 U2AF2 UAP1L1 UBA1 UBA52 UBB UBC UBL4A UPK3B UQCR10 VAMP5 VPS18 VPS28 WDR4 WDR81 WDTC1 WFDC2 WNT10A YDJC ZFAND2B ZNF324 ZNF777

Column: 41467_2018_7859_MOESM3_ESM.xlsx-Top_20_upregulated-Top_20_up-regulated_DEGs_for_UroA50_VS_Control
Caption: gene expression, cuffdiff2 algorithm was used. Based on an uncorrected p-value cutoff of 0.05, **1**  Supplementary Data 1
Genes (20): AURKAIP1 BLVRB CHAC1 CORO1B CTSD CYP1A1 DAPK3 DNPH1 DPP7 FADS3 FKBP2 FLNA G6PD IGFBP6 PEMT SERINC2 SFN THEM6 UPK3B VAMP5

Column: 41467_2018_7859_MOESM3_ESM.xlsx-Top_20_down_regulated-Top_20_down-regulated_DEGs_for_UroA50_VS_Control_p_0_05_q_1_log2FC_0
Caption: gene expression, cuffdiff2 algorithm was used. Based on an uncorrected p-value cutoff of 0.05, **1**  Supplementary Data 1
Genes (13): ABCC4 ASPM CCNB3 HPGD MGAM2 NOX1 ONECUT2 RNF144B SESN3 SLC17A4 SLC40A1 SLITRK6 SORBS2
